Source: Rummagene, which extracts columns of genes from supplementary tables. Genes are given as human symbols even where the study used another organism, and not in the table's order.

Genes (172): ABI3BP, ACTA2, ANPEP, APLP1, AREG, BASP1, BDNF, BGN, BMP1, CADM1, CALD1, CALU, CAP2, CAPG, CCN1, CCN2, CD44, CD59, CDH11, CDH2, COL11A1, COL12A1, COL16A1, COL1A1, COL1A2, COL3A1, COL4A1, COL4A2, COL5A1, COL5A2, COL6A2, COL6A3, COL7A1, COL8A2, COLGALT1, COPA, CRLF1, CTHRC1, CXCL1, CXCL12, CXCL6, CXCL8, DAB2, DKK1, DPYSL3, DST, ECM1, ECM2, EFEMP2, ELN, EMP3, ENO2, FAP, FAS, FBLN1, FBLN2, FBLN5, FBN1, FBN2, FERMT2, FGF2, FLNA, FMOD, FN1, FSTL1, FSTL3, FUCA1, FZD8, GADD45A, GADD45B, GEM, GJA1, GLIPR1, GPC1, GPX7, HTRA1, ID2, IGFBP2, IGFBP3, IGFBP4, IL15, IL32, INHBA, ITGA2, ITGA5, ITGAV, ITGB1, ITGB5, JUN, LAMA2, LAMA3, LAMC1, LAMC2, LGALS1, LOX, LOXL1, LOXL2, LRP1, LUM, MAGEE1, MATN2, MATN3, MCM7, MEST, MFAP5, MGP, MMP1, MMP14, MMP2, MXRA5, MYL9, MYLK, NID2, NNMT, NOTCH2, NT5E, OXTR, P3H1, PCOLCE, PCOLCE2, PDLIM4, PFN2, PLAUR, PLOD1, PLOD2, PLOD3, PMEPA1, PMP22, PPIB, PRRX1, PTHLH, PTX3, PVR, QSOX1, RHOB, SAT1, SDC1, SDC4, SERPINE1, SERPINE2, SERPINH1, SFRP1, SGCB, SGCD, SLC6A8, SLIT3, SNAI2, SNTB1, SPARC, TAGLN, TFPI2, TGFB1, TGFBI, TGFBR3, TGM2, THBS1, THBS2, TIMP1, TIMP3, TNC, TNFAIP3, TNFRSF11B, TNFRSF12A, TPM1, TPM2, TPM4, VCAN, VEGFA, VEGFC, VIM, WIPF1, WNT5A
Column: 41467_2023_39085_MOESM4_ESM.xlsx-fig_4j-Gene

Paper: PMC10272194
